Paper: PMC8296534
Source: Rummagene, which extracts columns of genes from supplementary tables. Genes are given as human symbols even where the study used another organism, and not in the table's order.

Column: 12885_2021_8309_MOESM1_ESM.docx-0-ABL1
Caption: hot regions of 1021 genes frequently mutated in solid tumours (gene list in Table **S1**)  Additional file 1 : Table S1. Gene list of 1021 gene panel
Genes (102): ABCA13, ACTG2, AGO3, AHNAK, APEX1, ARID1A, ASCL4, ATP2B3, AXIN2, BCLAF1, BRAF, BRSK1, C8orf34, CBR1, CCND1, CD5L, CDK8, CHD6, CLP1, COL2A1, CREBBP, CRTC1, CTNNA2, CYP2D6, DDR2, DIS3L2, DPYD, EPC1, EPHA3, ERCC2, ERRFI1, FAM135B, FANCG, FCGR2B, FGFR3, FLI1, FRMPD4, FUBP1, GIGYF1, GPC3, H1-4, H3-5, H3C2, HGF, HOXD11, IFITM3, IL21R, IL7R, IRF6, KDM2B, KDR, KMT2A, LAMA2, LRP6, MAML3, MAX, MIOS, MNX1, MUTYH, MYH10, NCF4, NCOA4, NIN, NOTCH1, NRXN1, OPCML, PABPC3, PALB2, PC, PER1, PIK3CB, PLAC8, POM121, PREX2, PRKAR1A, PSMB1, PTPRJ, RAF1, RANBP2, RHOT1, RNF43, RSPO2, SEMA3A, SERPINB4, SF3B1, SLC67A1, SNCAIP, SOX9, SPSB4, STAT5A, TAF1L, TCL1A, TGFBR2, TGM2, TNN, TRIM58, TUBB3, UMPS, VEGFA, WDTC1, XBP1, ZIC3

Column: 12885_2021_8309_MOESM1_ESM.docx-0-ABL2
Caption: hot regions of 1021 genes frequently mutated in solid tumours (gene list in Table **S1**)  Additional file 1 : Table S1. Gene list of 1021 gene panel
Genes (99): ABCB1, ACVR2A, ADGRA2, AKAP9, APOBEC3B, ARID1B, ASH1L, AXL, BAZ2B, BCORL1, BRCA1, BRWD1, CACNA1D, CBR3, CCND2, CDA, CDKN1A, CHD8, CLSPN, COL5A1, CRKL, CRYBG3, CTNND1, CYP3A4, DICER1, DLC1, DRGX, EIF3A, EPHA1, EPHA5, ESR1, ESR2, FANCM, FCRL4, FGFR4, FLNC, FUS, GAB2, GKN2, H2AC6, H4C9, HCLS1, HNF1A, HOXD13, IGF2, IL6, INPP4B, ITGB3, KDM3B, KEAP1, LCP1, LRRC7, MAP3K13, MCL1, MKI67, MPO, MYC, MYH11, NCK1, NKX3-1, NOTCH2, NSD2, NTM, OR11G2, PAG1, PAX5, PCDH18, PGR, PIK3CG, PLAG1, POM121L12, PRF1, PSMB5, PTCH1, PTPRK, RARA, RASA1, RIT1, ROS1, RSPO3, SEMA3E, SETD2, SFPQ, SLC22A2, SNTG1, SPTA1, SRC, SUCLG1, TAL1, TCP11, THBS1, TMEM127, TNPO1, TRIO, TUSC3, UPF3B, VHL, XPC, ZNF217

Column: 12885_2021_8309_MOESM1_ESM.docx-0-ACVR1B
Caption: hot regions of 1021 genes frequently mutated in solid tumours (gene list in Table **S1**)  Additional file 1 : Table S1. Gene list of 1021 gene panel
Genes (101): ABCC1, ACVRL1, ALB, ARAP3, ARID2, ASMTL, B2M, BBS9, BCR, BRCA2, BTLA, CACNA1E, CCND3, CDH11, CDKN1B, CHD9, CLTC, COL5A2, CSF1, CSF1R, CUX1, CYP3A5, DMD, DNMT3A, DTX1, EIF4G3, EPHA4, EPHB2, ETS1, EXT1, FAS, FGF10, FH, FMN2, FXR1, GALNT12, GLB1L3, GPX1, H2AC11, HCN1, HLF, HOXB13, HSD3B1, IGF2R, IL6ST, IRF2, ITK, KEL, KIT, KMT2C, LEF1, LRRK2, LRTM3, MAPK3, MDM2, MRTFA, MSH4, MYCL, MYH14, NCOA2, NLRC3, NOTCH3, NSD3, NTRK2, NUTM2A, OR2T4, PAK1, PBRM1, PCLO, PHF1, PIK3R1, PLCB1, POTEG, PRKAA1, PTCH2, PTGS1, PTPRO, RASGRP1, RB1, RNF213, RPS6KB1, RUNX1T1, SEMA6A, SGCZ, SLC22A3, SLX4, SNX29, SRD5A2, STAG2, SUCLG2, TBL1XR1, TEC, THBS2, TMPRSS2, TOP2B, TRPC5, TXNIP, USH2A, WT1, XRCC1, ZNF384

Column: 12885_2021_8309_MOESM1_ESM.docx-0-AKT1
Caption: hot regions of 1021 genes frequently mutated in solid tumours (gene list in Table **S1**)  Additional file 1 : Table S1. Gene list of 1021 gene panel
Genes (100): ABCC11, ADAM29, AMOT, ARFGEF1, ASPM, ASXL1, BAP1, BCAS1, BIRC2, BRD4, BUB1, CADM2, CCNA1, CCNE1, CDH18, CDKN2A, CHFR, CNOT3, COL5A3, CSF3R, CTCF, CYBA, DCC, DNAH6, DUSP22, EGFR, ELF1, EPHA7, EPHB6, ETV1, EXT2, FAT1, FGF14, FLCN, FMR1, FYN, GATA3, GLI1, GRB7, H2AC16, HDAC9, HMCN1, HRAS, HSD3B2, IGLL5, IMPG1, IRS2, ITSN1, KIF5B, KRAS, LGALS8, LYN, MCC, MDM4, MPL, MSN, MYCN, MYH9, NCOR2, NOD1, NOTCH4, NUMA1, OR4A15, PAK3, PCK1, PCSK6, PIK3C2A, PIK3R2, PLCG1, POU2AF1, PRKCB, PTEN, PTGS2, PTPRT, RBL1, RBM10, ROBO1, RUNX1, RUNX2, SERP2, SH3PXD2A, SLCO1B3, SMAD2, SOD2, SRGAP1, STAT3, SULT1A1, TBX15, TENM3, TENT5C, THRAP3, TNFAIP3, TP53BP1, TRRAP, TYMS, USP6, WIPF1, XPO1, YBX1, ZNF521

Column: 12885_2021_8309_MOESM1_ESM.docx-0-AKT2
Caption: hot regions of 1021 genes frequently mutated in solid tumours (gene list in Table **S1**)  Additional file 1 : Table S1. Gene list of 1021 gene panel
Genes (101): ABCC2, ADAMTS5, ANGPT1, ARFGEF2, ASTN1, ATM, BARD1, BCL11A, BIRC3, BRINP3, BRIP1, CAMTA1, CCNB3, CD274, CDH23, CDKN2B, CHI3L1, CNOT4, COPS2, CSMD1, CTNNA1, CYP19A1, DDX3X, DNAJC11, DYSF, ELAC2, ELF3, EPHB1, ERBB2, ETV5, EZH2, FAT2, FGF23, FLT1, FN1, FZD1, GLI2, GNA11, GRM3, H2AC17, HECW1, HNRNPDL, HSP90AA1, HSP90AB1, IGSF10, ING1, JAK1, JARID2, KLB, KNSTRN, LIFR, LRP1B, LZTS1, MCM3, MED12, MLLT3, MRE11, MSR1, MYD88, MYO3A, NCSTN, NOS3, NPM1, NUP107, OR4C6, PCSK7, PDCD1LG2, PIK3C2B, PLCG2, PMS1, PPP1R17, PRKCI, PRKN, PTK2, PTPN11, PTPRU, RECQL4, RET, ROBO2, RXRA, SDHA, SERPINA7, SHH, SLIT1, SMAD4, SOS1, SRGAP3, STK11, SUZ12, TBX22, TERT, TJP1, TOP1, TP63, TSHR, TYR, USP8, WNK1, XRCC2, YY1AP1, ZNF638

Column: 12885_2021_8309_MOESM1_ESM.docx-0-AKT3
Caption: hot regions of 1021 genes frequently mutated in solid tumours (gene list in Table **S1**)  Additional file 1 : Table S1. Gene list of 1021 gene panel
Genes (100): ABCG2, ADCY1, ADGRL2, AMER1, ANK3, ARHGAP26, ASXL2, ATR, BCL11B, BCL2, BMPR2, BTK, CAPN7, CCT3, CDC73, CDK13, CDKN2C, CHN1, CNTN1, CPS1, CSMD3, CTNNB1, CYP1B1, DDX5, DNM2, EBF1, ELF4, ELOC, EME2, EPHB4, ERBB3, ETV6, FAP, FBXW7, FGF3, FLT3, FNDC4, G3BP1, GLI3, GNAQ, GSK3B, HERC2, HOXA11, HSPA8, IDH1, IKBKE, INHBA, JAK2, KALRN, KLF4, MACF1, MAP2K1, MDH2, MEN1, MLLT6, MS4A1, MTHFR, NAP1L1, NBN, NDRG1, NQO1, NRAS, NUP210, NUTM1, OR5L2, PARP1, PDCD1, PDGFRA, PIK3C2G, PLK1, PMS2, PPP2R1A, PRKDC, PTPN13, RAB35, RAD50, REL, RHEB, ROBO3, RYR1, SDHAF2, SETBP1, SI, SLIT2, SMARCA4, SOX10, SRSF2, SUFU, SVEP1, TFDP1, TLE1, TOP2A, TPM3, TSHZ2, TYRP1, VDAC2, WNT5A, XRCC3, ZBTB16, ZNF750

Column: 12885_2021_8309_MOESM1_ESM.docx-0-ALK
Caption: hot regions of 1021 genes frequently mutated in solid tumours (gene list in Table **S1**)  Additional file 1 : Table S1. Gene list of 1021 gene panel
Genes (101): ABRAXAS1, ACACA, AFF1, ANKRD27, ARHGAP29, ATIC, ATRX, BCL2A1, BCL2L1, BNC2, C1QA, CARD11, CCT5, CDH1, CEBPA, CHD1, CIITA, CNTN5, CREB3L1, CSNK1A1, CUL3, CYP1A1, DEK, DNMT1, ECT2L, ELL, EMSY, EP300, EPOR, ERBB4, EWSR1, FASLG, FCGR2A, FGF4, FLT4, FOXA2, G3BP2, GMPS, GNAS, GSTM5, H2BC5, HEY1, HOXA13, HSPD1, IDH2, IKZF1, INPP4A, JAK3, KAT6A, KLHL6, LPP, MAD1L1, MAP2K2, MECOM, MET, MMP2, MSH2, MTRR, NAV3, NCOR1, NEB, NR1I2, NSD1, NUP98, OR6F1, PASK, PDCD11, PDGFRB, PIK3R3, PLXNA1, POLD1, PPP6C, PRRX1, PTPN2, RAC1, RAD51, RELN, RHOA, ROCK1, RYR2, SDHB, SETDB1, SIN3A, SMAD3, SMARCB1, SOX17, SRSF7, SYK, SYNCRIP, TCERG1, TFDP2, TLL2, TP53, TPR, TSHZ3, U2AF1, VEZF1, WSCD2, ZC3H11A, ZFHX3, ZNF804B

Column: 12885_2021_8309_MOESM1_ESM.docx-0-APC
Caption: hot regions of 1021 genes frequently mutated in solid tumours (gene list in Table **S1**)  Additional file 1 : Table S1. Gene list of 1021 gene panel
Genes (100): ACIN1, AFF2, ANKRD30A, ARHGAP35, ATP12A, AURKA, BCL2L11, BCOR, BPTF, C1S, CASP1, CASP8, CCT6B, CDK12, CHD1L, CHEK1, CKS1B, CNTNAP1, CSNK1G3, CYLD, CYP2A13, DHX35, DOCK2, EEF1A1, ELMO1, EPAS1, EPPK1, ERCC1, EZR, FANCA, FAT3, FCGR3A, FGF6, FOXA1, FOXO3, GABRA6, GNA12, GRIN2A, GSTP1, H2BC11, HIP1, HOXA3, HSPH1, IFNG, IKZF2, INPP5D, KAT6B, KDM5A, KLK1, LRP2, MAGI2, MAP2K4, MEF2C, MITF, MMP11, MSH3, MUC5B, NBPF1, NDUFA13, NFATC4, NR2F2, NTHL1, OBSCN, P2RY8, PAX3, PDE4DIP, PDK1, PIP5K1A, PLXNB2, POLE, PRAM1, PRX, PTPRB, RAC2, RAD51B, RFC1, RICTOR, RPGR, SBDS, SDHC, SF1, SLC16A1, SMARCE1, SMC1A, SPEN, SSX1, SYNE1, TBX3, TCF12, TFE3, TLR4, TP73, TRAF5, TTF1, UBE2D2, VIM, WWOX, ZFP36L1, ZMAT3, ZNF814

Column: 12885_2021_8309_MOESM1_ESM.docx-0-AR
Caption: hot regions of 1021 genes frequently mutated in solid tumours (gene list in Table **S1**)  Additional file 1 : Table S1. Gene list of 1021 gene panel
Genes (101): ACTB, AFF3, ANKRD30B, ARID4B, ATP11B, AURKB, BCL3, BLM, BRD2, C3orf70, CASQ2, CBFB, CD22, CD74, CDK4, CHD3, CHEK2, CILK1, CLCC1, CNTNAP5, CRLF2, CSNK2A1, CYP2C19, DAXX, DHX9, DOCK7, EGR3, ELN, EPCAM, EPS15, ERCC3, F8, FANCC, FAT4, FGFR1, FKBP5, FOXL2, FOXQ1, GATA2, GNA13, GUSB, H1-2, H2BC12, HDAC1, HOXA9, IFNGR1, IKZF3, INPPL1, KCNJ5, KDM5C, KRTAP5-5, LRP4, MAGOH, MAP3K1, MGA, MLH1, MN1, MSH6, MYB, NCAM2, NF1, NFE2L2, NR4A2, NTRK1, OGDH, P4HB, PAX7, PDGFB, PHF6, PKD1L2, POLQ, POT1, PRDM1, PSG2, PTPRD, RAD21, RAD51C, RGS3, RINT1, RPL22, SCUBE2, SDHD, SF3A1, SLC1A2, SLC34A2, SMC1B, SMO, SPOP, STAG1, TAF1, TCF3, TCF7L2, TGFBR1, TLX3, TRERF1, TSC1, TTL, UBR5, WASF3, WWP1, ZFP36L2

Column: 12885_2021_8309_MOESM1_ESM.docx-0-ARAF
Caption: hot regions of 1021 genes frequently mutated in solid tumours (gene list in Table **S1**)  Additional file 1 : Table S1. Gene list of 1021 gene panel
Genes (101): ACTG1, AFF4, ANKRD36B, ARNT, ATP1A1, AXIN1, BCL9, BMPR1A, BRD3, CBL, CBLB, CD33, CDK6, CHD4, CIC, CLDN18, COL1A1, COL26A1, CRNKL1, CTLA4, CYP2C8, DDR1, DIAPH1, DOT1L, EIF2AK3, EML4, EPHA2, ERBIN, ERG, FAM131B, FANCD2, FCGR1A, FGFR2, FLG, FOXP1, FRG1, GFRAL, GNG2, H1-3, H2BC17, H3-3A, HDAC4, HOXC13, IFITM1, IGF1R, IL1RAPL1, IRF4, KCNQ2, KDM6A, L3MBTL1, LRP5, LSMEM1, MAML2, MAPK1, MIB1, MLH3, MNDA, MTOR, MYBL2, NCF2, NF2, NFE2L3, NRP2, NTRK3, OMD, PABPC1, PBX1, PDILT, PIK3CA, PKHD1, POLR2B, PPARG, PPM1D, PRDM16, PSIP1, PTPRF, RAD51D, RAD54B, RHOH, RNASEL, RPTOR, SEC31A, SERPINB3, SF3A3, SLC22A16, SMURF2, SOX2, SPRR3, STAT1, TAF15, TCF4, TET2, TGFBR3, TMEM132D, TRIM24, TSC2, TUBA3C, UGT1A1, WDR90, WWP2, ZFPM2

Column: 12885_2021_8309_MOESM2_ESM.docx-0-Somatic_mutation
Caption: mutations clustered in each ctDNA and its variations after treatment are listed in Table **S2**  Additional file 2 : Table S2. Abundance of trunk clone and its variations between baseline and after 4 cycles of chemotherapy
Genes (8): APC, BRAF, BTK, KRAS, PRRX1, RNF43, TP53, TSC1

Column: 12885_2021_Article_8309.nxml--Time_point
Caption: At least 1 mutation was identified in the baseline plasma of 85.0% (17/**2**)  New mutations detected in plasma ctDNA during treatmentPost-C2Post-C4MTORMYCFGFR2EGFRDNMT3ANTRK1MLL
Genes (7): DNMT3A, EGFR, FGFR2, KMT2A, MTOR, MYC, NTRK1

Column: 12885_2021_8309_MOESM4_ESM.docx-0-Somatic_mutation
Caption: ctDNA mutations and their variations between baseline and after treatment are shown in Table **S3**  Additional file 4 : Table S3. Abundances of ctDNA mutations and their variations between baseline and during treatment
Genes (51): ACIN1, AMOT, APC, AR, BRAF, BRCA2, BTK, CBL, CDK12, CDK13, CDKN2B, COL25A1, DNMT3A, EFCAB7, EGFR, EPHA3, ERBB4, ESR1, FAT1, FGFR2, FLT4, INHBA, IRS2, KDR, KIT, KMT2A, KRAS, MED12, MSH2, MTOR, MYC, NOTCH1, NRAS, NTRK1, NTRK3, NUP205, OR2T4, PCNX2, PIK3CA, PIK3R1, PIK3R2, PRRX1, PTCH1, RICTOR, RNF43, SMO, SPTA1, TNN, TP53, TSC1, ZAP70
